Source: Rummagene, which extracts columns of genes from supplementary tables. Genes are given as human symbols even where the study used another organism, and not in the table's order.

Genes (10): CCNA1 CCND1 CCNG1 CDK4 CDK5R1 CDK5RAP3 CDK6 CDKN1A CDKN1B CDKN1C
Column: 6605190a.nxml--Unnamed_0
Caption: compare their transcriptome using oligoGEArrays focused on cell cycle regulators. Results are shown in **Table 1**  Selected genes relative to the cell cycle control whose expression was modified by AP-2α overexpression in CAPAN-1 cell line in comparison with the control cellsCCNA1CCND1CCNG1CDK4CDK6CDK5R1CDK5RAP3CDKN1ACDKN1BCDKN1C

Paper: PMC2736821
